Paper: PMC9950343
Source: Rummagene, which extracts columns of genes from supplementary tables. Genes are given as human symbols even where the study used another organism, and not in the table's order.

Column: ol-25-03-13702.nxml--A_Proportion_of_CD133
Genes (6): BAG6, C6orf47, PRB3, MSH5, CLIC1, GPANK1
